Gene lists read by software from the paper's tables and supplementary files (Rummagene). Names were converted to human gene symbols, whatever the organism studied; row order is not kept.

Genes (46): RICTOR, SMAD4, ATG7, EZH2, PIM1, RAB22A, ATG14, ATG16L1, BCL2L11, SIRT1, EGFR, BTG1, SQSTM1, TP53INP1, GABARAPL1, RAB1B, ATG12, UBQLN1, HDAC4, LAMP2, UVRAG, ULK1, TOP2B, STMN1, DAB2IP, HMGB1, PTEN, ROCK1, TIGAR, UCP2, ULK2, PDCD4, RB1CC1, BECN1, RAB14, ATG2B, ATG4A, TP53INP2, NOTCH1, PSME4, SMAD2, ATG5, IRS1, TCEAL1, MAP1LC3A, CREBRF
Column: fonc-07-00065.nxml--Autophagy-related_targets
Caption: chemotherapy agent, doxorubicin, were increased when miR-101 was overexpressed (198). In lung cancer cells, miR-2**4**  Effect of autophagy-related microRNAs (miRNAs) on chemotherapyHMGB1RICTORBCL-2ATG7BECN1PTENPDCD4N.D.BTG1TOP2BATG12, HMGB2ATG4AULK1PSME4STMN1 RAB5A Atg4D mammalian TOR (mTOR)STMN1 RAB5A Atg4DEZH2BIMGABARAPL1ATG2BATG14ATG5STMN1RAB27A, LAMP3ATG12UCP2LAMP2

Genes (21): PSME4, EZH2, ATG14, HMGB1, ATG12, PTEN, ATG2B, ATG4A, BCL2L11, ATG7, ULK1, STMN1, TOP2B, PDCD4, UCP2, GABARAPL1, BECN1, ATG5, RICTOR, BTG1, LAMP2
Column: fonc-07-00065.nxml--Autophagy-related_target

Paper: PMC5394422
